Paper: PMC11843648
Gene lists read by software from the paper's tables and supplementary files (Rummagene). Names were converted to human gene symbols, whatever the organism studied; row order is not kept.

Column: pgae568.nxml-Table_1-Unnamed_0
Genes (8): ACADVL, CEBPB, MRPS25, TFB2M, TPP1, XRCC5, XRCC6, ZHX3
